Paper: PMC13782599
Source: Rummagene, which extracts columns of genes from supplementary tables. Genes are given as human symbols even where the study used another organism, and not in the table's order.

Column: bmr.0449.f1.docx-0-Gene
Genes (8): FGF2, FGF7, HGF, KRT16, KRT17, LEF1, VCAN, VEGFA
